Paper: PMC13398355 (part 2 of 2)
Source: Rummagene, which extracts columns of genes from supplementary tables. Genes are given as human symbols even where the study used another organism, and not in the table's order.

Column: MOL2-20-2839-s002.xlsx-U2OS_DEGs_KO_vs_WT-Supplementary_table_S1_Differentially_expressed_genes_following_MITF_depletion_in_U2OS_cells
Genes (1519): STPG4, SAR1B, GLO1, SP3, CDH10, ACAN, LSM14A, PEG10, RPA2, NLRP10, CCL2, TNFRSF14, UBE4A, MFSD2A, C3AR1, RHBDD2, TGM1, CYP2S1, SCG5, PNP, GSTM2, TLE6, SCD, TUBA4A, GLP2R, SYS1, PLA2G7, F2R, SULF2, RETREG1, EDIL3, GPR176, ISLR, TK2, TMEM192, ZNF708, COMMD10, TEK, ZNF816, PRRT1, HOXA7, SEMA3A, PARD6B, RDX, CCDC138, TMEM139, TRAF2, ACADM, TNFRSF9, ARL15, SACK1H, CHRD, RAB37, TNFRSF10C, PGF, RFFL, CISH, DHX33, MKNK2, TMOD1, SEMA6C, RAB20, SEMA7A, ARL4C, POLR3K, ZFYVE21, ATP2A3, SLC39A14, ARL14, CLSPN, BIRC3, ITGA7, TIMM10, CCBE1, LIMD1, KANK4, EPHA4, SH2B2, PPM1L, KREMEN2, SPIRE2, UCK1, IL6R, MYZAP, ABCE1, AASS, SMIM48, SHQ1, YPEL2, EEPD1, CCL26, UTRN, PARP11, CCR3, PDIA3, MFSD1, DEXI, CDC42EP5, SYT14, KAT2B, GLIPR1, MSX1, PLCL2, CEL, KLHL30, POU2F2, ITGB8, BTG4, MTHFD1L, COL8A1, FIGNL1, TSC22D3, ASPNAT, RAB15, VGLL3, ADAM9, IAH1, ZFPM1, ZFP14, MPP7, STYXL1, CCDC88B, PDE1C, GNPDA2, TMEM145, KCNIP2, TJP1, TMEM40, SMIM10L2B, CHML, TSPAN12, CD34, RGS16, NMRK1, ADSS1, EHF, VSTM2L, CELSR2, PKIG, MAPK1, AP3B2, AOC2, UGT8, OSBPL5, FBXL7, FOXC1, PLCB2, PHLDA1, PTP4A1, FAS, SPANXN5, FNBP1, DTX1, BID, CASK, SOBP, TIAM1, OTUD7A, ZNF440, FBXL13, BATF2, FZD6, CITED1, TXNDC5, ACHE, KCNK3, PCDHAC1, GLT8D2, UBE2G2, CAV1, SNAPC1, SEPTIN3, CRMP1, ACTR1A, CCND2, CDKN1C, KRT34, ZNF558, EMG1, SNAP25, LGALS9, ITGA2, PCDH1, SCN4B, WNT11, INHBE, HRCT1, DRC11, PTPRJ, CENPQ, TMEM198, CCDC60, HECW1, ARHGAP8, HERPUD2, SPNS2, LRRTM4, IFNAR2-IL10RB, NTNG2, LPCAT3, MAP3K14, SLC41A1, PRXL2B, OLFML2A, GNAI1, NMD3, AKAP8, RBFOX1, CASTOR2, CDH13, TIGAR, XRCC2, ANKRD50, HOXA5, SOX18, LRRC17, PCDHB11, TMEM245, FCGRT, CRYBG2, MOGS, MYL1, KCNC1, TET3, PLEK2, NQO1, ZWILCH, MAOB, GOLGA6L4, IRF8, ZSWIM8, PSTPIP2, RND2, RTL5, SURF1, UGP2, REEP2, ZNF703, WNT5B, PLAGL2, SSH3, PTBP1, DUSP15, TRIAP1, RAB36, NCAPD3, SCN2B, MUC15, AMOTL1, MARCHF9, GPATCH11, TMEM87A, NEK7, MATN2, SCML1, C1QTNF1, KIF5A, SPAG1, FAM171A2, GRHL3, ASIC1, CCN4, LOC730098, TRIM29, MYCL, LTB, NUBP1, PTX3, TOMM70, HAPLN1, LAT2, NPPB, CPE, EBNA1BP2, ATE1, JPH2, AARD, CEP97, FGD5, VCL, EFCAB14, TRIM68, SLC35D1, MST1, CCNE2, TMEM121, KIFC3, CERS4, MPP4, SMCO4, STYK1, MAML3, EFEMP2, CAMKK1, NPAT, KCNC4, KCNK6, EIF3F, WNT3, RIT1, LTBP3, SHC2, DYRK1B, IGFBP7, NLGN4X, ACAP3, RPL22L1, NXPH2, ARSI, TSPAN11, SCN1B, LRRN1, PLXNA2, NSUN3, ATP1A3, ACOXL, BRCA1, KRT80, ABCA1, CACNA1A, GALNT9, DCAF11, GLS2, NMNAT2, POGLUT2, LGR4, FZD8, TAFA2, KRT14, DNAH5, SLC13A3, SYP, NECTIN4, DIPK1B, MMP14, VEPH1, PRKCH, SIGIRR, SYNC, BMP7, CACHD1, PAFAH2, MFSD6, ATP6V0E1, TRO, PSKH1, NR4A2, SOX2, CYB5R5, GSTCD, ARHGAP28, CCDC149, HOXA3, NOL4L, ZBTB7A, TTC28, CMTM3, MAPT, TMX1, NUDT15, TMEM178B, NRN1, JOSD1, MRS2, NPC1, LIN7A, CKAP4, PIDD1, C4BPB, FAM53C, CACNG7, FSTL1, RBM38, FEZ1, LIX1L, CHST4, ARG2, SHROOM2, CLIC5, GM2A, ZNG1F, SLC25A43, PRR36, POLR3G, ADAMTS15, WNT5A, CD180, PFKFB3, PHYKPL, ADGRB1, KCNMB4, NTRK3, KANK3, TTLL1, TMEM144, CALU, LRCH1, MRPS10, CAVIN2, SULT1A4, GAS1, KLHL9, DPF3, FBXO46, RGMA, SMOC1, ZNF385B, FAM171B, ADAMTS10, ARID1B, FGF9, CEP128, TIMM44, MUC3A, XIAP, MRPS6, SLC17A7, ADAMTSL4, GK, CTXN1, EIF4E3, USP15, PTPN21, TMEM9B, PPP1R1A, GOPC, SERPINF1, ADPRHL1, NXN, FGFRL1, SRD5A1, INSIG1, ENTPD7, PELI2, SGK3, RNF215, PRX, TMED5, NR2F2, HAUS8, ADGRL4, EPHB3, DAB1, SQSTM1, TMCC3, TJP3, TSPAN33, PLPP3, CMBL, WEE1, FBXO2, USP2, IGFL4, CARF, SRGAP3, SLC44A5, ZMAT4, PRR29, FOXS1, SERPINE1, MAGEC1, GDF15, RBBP8, DBNDD1, MICA, IGFBP5, BECN1, SOWAHC, CGB8, PRICKLE1, PRIM2, HNRNPD, JUP, SEC23A, SALL2, SLC8A2, ACOT11, ZNF485, CCDC78, RGPD5, ZNF853, HNRNPUL1, CTSO, AFF3, CCDC62, ATRAID, MYOZ2, ZCCHC3, GINS1, APOL4, CSGALNACT2, ORAI1, TUBB4A, TRNP1, SLC12A5, TRAF1, CTHRC1, SLC29A4, ARHGAP19, CELF3, RIPOR2, R3HDM1, FHIP1A, ZNF423, MMP15, ABCA7, ABCG1, ENPP5, NOTCH1, BLTP2, ILDR2, ITGB3BP, UBE2D4, COG5, TSPAN7, MEA1, SLC31A2, GNAI3, GSN, NFATC2, HEY1, PCDHGB1, ZNF367, LSM5, MAML2, MDGA1, PDZD4, CCL24, GNAQ, BEST3, HCN1, LPIN3, TMT1A, CD1D, TM4SF18, PJA2, AGAP2, RAB11FIP2, PLXNB2, MAP2K6, GLCCI1, RAB26, DGKI, ZNF665, CDKN1A, NYAP1, NATD1, PKMYT1, NR0B1, MNS1, ZNF37A, FAM133B, DNAAF3, TOX3, OSGIN2, MTCL3, RASSF4, EFNB1, MYO3A, TMEM69, TMEM254, LRRK2, GBP3, MCM10, FDXR, GAP43, ZBTB9, METTL16, SYTL3, ACKR1, CNN1, SLC29A2, TGM2, CNOT3, PTPDC1, SLC7A10, BRCA2, CSGALNACT1, LTBP2, TNNC1, SGTA, CDT1, MCF2L, YPEL3, TPRG1L, PRAG1, SNX11, ALOX5, FMN1, SLC35F2, GOLGA1, GAGE12C, FXYD7, PLEKHM1, MTPN, FGD3, KCNJ11, USP46, ABCC9, FXYD6, CBARP, C6orf136, GDF11, KCTD20, DGKK, FEN1, SLITRK4, IRF2BPL, RNF150, TRIP10, FOLR1, SBNO1, ADCY2, DHX40, SERPINB7, LETM2, CHPF, ZNF85, PSG9, IGLON5, PHC2, SLAIN1, ATF5, HS6ST1, JPH3, LRRC75A, KICS2, DPY19L1, EXOSC5, RRM2B, PMM2, ORC1, EZHIP, PEA15, NFIB, NTF3, PDIK1L, METRNL, DEFB103A, NELL1, FAT3, IGFBP4, LMNB1, CDCA5, TLN1, HROB, PLEKHG4B, WNT10B, ABCB5, KRT17, MLKL, FURIN, LOX, TMEM158, TRIB2, PARVG, SLC1A3, JMY, IFIT1, TYSND1, HCN2, XRCC4, ASXL2, ELFN1, CGB5, CARM1, DGAT2, RCOR2, LIN28B, TIMM23, ENOX2, DGKG, RBP1, SCUBE3, COL13A1, LRP6, DHCR24, BAHCC1, SQLE, IGDCC4, TLR1, EPS8L2, PDZK1, MRM1, RAB6B, IL1A, TRIL, MAK16, MB, PTBP2, TMEM176B, WDR72, STC2, CCL20, SS18L1, TMEM41A, SLC6A6, ATP11C, NDUFA5, GGT1, P3R3URF-PIK3R3, PLEKHB1, KCTD8, PER2, LDLR, MMP24OS, RHEBL1, RMDN2, NTNG1, NME7, SLCO1A2, AKT1S1, TLE2, CPT1A, PNRC1, RIMS2, RGS2, TTLL4, TP53INP1, ELOVL7, ST8SIA1, APLP1, RBM15B, THG1L, FCMR, PCBP2, SNRNP27, C4B, SLC2A12, SRPK2, CNIH3, LRATD1, DTL, SESN3, GOLGA4, RHPN1, PALM3, TNNT2, GFPT2, ZNF467, NID1, GLUD1, KIF5C, ACSM3, FAM13C, ATP13A3, C1S, OBSL1, ADGRL3, CORO2A, JAG1, CYFIP2, PAQR5, SP6, R3HDM2, MED15, PLS1, EMC9, PDK1, AGFG2, MAFA, TM4SF19, ATP6V1G2, BZW2, ASNS, MAP3K1, MFAP5, ZDBF2, COL11A1, ADTRP, TGFB1, FKBP7, CCNJ, DMRTA1, TSLIG3C, SNAPC3, GRID1, DOK5, AP1S1, RPL31, ENC1, LURAP1, KITLG, SCAMP1, RABGGTA, WNT9A, COL6A3, SBK3, NAP1L5, NPDC1, RAB42, B3GNT3, POLR3E, SEMA6A, CPNE2, ELK3, CKMT1A, TMPRSS2, CDON, FOXO6, DNAJB5, MTFR2, DRAM1, CDK5R2, NR2F1, ZXDA, ATP9A, BCAT2, SBK1, ZNF420, KRT75, CYB5R3, VTI1B, MIB1, MEIS3, LARGE1, CAPN6, IVNS1ABP, DOK6, NICN1, ZNF618, ZFAND6, PRRC2B, CCDC137, FNDC4, PTPRG, M6PR, TMEM200A, RARRES2, CYP4F11, SCARF2, SUCLG1, SEPTIN5, PAOX, CBFB, CDS1, CIMAP3, CSF1, EML2, STYXL2, SLCO2B1, FAM169A, STOM, CST7, EYA2, CACNA1H, KSR1, MBOAT7, GPR4, TCP11, TMEM151A, ZNFX1, QKI, PANK3, HIP1, TMEM154, PRRT2, TOB1, C1QTNF3, SLC16A10, VDR, STXBP5L, SAMTOR, DENND6A, KIF21A, C4A, ZP3, DCX, RAB14, PCSK4, SOX4, CASKIN1, GLUL, CA12, DCHS1, ATP1B1, G0S2, TAMALIN, NLRP3, SFXN1, CADM3, MAP1LC3C, SESN1, TMEM176A, KHK, TCF7L1, ASH1L, TMEM184B, TMEM38B, RTN1, TNNT1, LBH, XBP1, FIRRM, TOP3A, MSX2, VPS37D, PRKG1, C3orf70, CKB, MTLN, SARS2, EIF4E2, ZNF805, PHACTR3, FBXO16, PTCHD4, NSG1, GPC2, ACOX2, TXNRD3, BMP4, CACNA2D2, FGFR2, TBX15, ITIH5, KNDC1, ERMP1, FAM47E-STBD1, LMLN, CLIP4, ADGRA2, RUNDC3A, FOSL1, KLF12, SNAI1, IQANK1, TIMELESS, GSKIP, CDK15, MT1X, FBXO44, PPP1R18, ABCG2, NELL2, MTMR2, SAMD5, NEFL, HTRA1, SRGN, PRC1, SLAMF7, DEPDC1, SLC25A29, LPXN, ADGRD1, RNF146, FAM131B, ANO8, GPR137C, MYL12B, UNKL, NOP16, DLGAP3, SLC52A1, PIANP, RYR1, COL3A1, NKIRAS1, CARD10, PDLIM3, ELAVL2, PRUNE2, BIK, LOC124903317, TRPM6, HPS6, PEAR1, CADM4, CARNMT1, SPANXN3, INSYN1, JAG2, CIB1, HKDC1, ARHGAP24, ANKIB1, TMEM184A, CTNND2, SLC25A48, INSC, SEC23IP, SP4, PLCD1, CCDC15, SCG2, GPR162, SCD5, PRRG4, COL5A3, ZNF532, AIDA, FBXO41, POGLUT3, BAIAP3, CAPN5, NDN, ZXDB, AGO1, DKK2, GHR, PLAU, ATOH8, EBI3, KCNJ8, SEMA3C, C1QTNF12, SOCS5, FST, ZNF217, DTX4, TVP23B, CXCL8, PTBP3, EN1, C2orf72, CKMT1B, MICAL1, TNC, MYL4, CFAP58, STMN3, S100A6, MAMDC2, TFB2M, PLEKHB2, GK5, PELI1, NOL4, FYCO1, BEX4, CCN3, BCAM, SLC25A44, OSGIN1, PDCD1LG2, TSN, NES, TMEM52, CERS2, MAGEB2, SNX22, KDM1A, MAF, QNG1, SNW1, HMGCS1, TCF4, SEC24B, TENT5C, C6orf15, KCND1, DACT1, CORO2B, ACKR3, ROBO4, EDN2, CNTNAP1, TGFBR3, GARS1, PAPPA2, FLRT3, NTN3, TPM4, PTCH1, BBS12, HOXC13, LIMS2, APBA1, SPATA12, RTN2, AVL9, KCNA2, GAB2, SRCIN1, DNMT1, PTGS2, SEMA4G, TMEM130, CHCHD4, CASTOR1, ALCAM, TMCC2, PIR, HR, MYH15, EFNB3, LIPH, XXYLT1, TCP11L1, RAB12, ATP7B, MAP6D1, PAM, COLEC12, ALDH6A1, KCNA1, H2BC21, ANKRD6, YBX2, PXYLP1, ERLIN1, FOXN3, TNFAIP1, RRP15, ADCY9, NT5DC2, VASP, TFEC, MDK, NPFFR1, PVALB, HMGA2, TPPP, TP53TG3D, FAR2, FTH1, SLC7A8, ROR2, SORBS2, MAPK3, BLTP3A, KRTAP2-3, CALCOCO1, ZNF503, DCAF12L2, PLLP, COMMD8, PLAC8, SLC7A11, DISP2, PLEKHG1, KYNU, NEDD9, GLA, AXIN2, GPR173, PPP1R9A, ADAMTS16, SGPL1, PDXP, PALM, TDRP, PCDH7, NAT10, ADCY5, NKX2-2, GAGE12D, SLCO4C1, ASAP3, VXN, DENND2C, RASGRP4, DRD1, CYB5R4, UBE2D1, PLA2R1, NT5M, SCFD2, PFKP, SYT17, HSPB2, CD248, PGRMC2, C5orf22, NAP1L2, ZNF471, MED28, CD274, PCSK2, TGFBI, B3GAT1, NSF, IL15RA, AKNAD1, CACNG6, BABAM2, EDN1, INKA2, S100A4, CASQ1, TENM4, EPN3, POLR2F, PARD6A, MCM4, SRXN1, NOVA2, MMGT1, PIK3R1, GMFB, ASB8, CAPNS1, CPLX1, TMEM229B, OTUD1, HAUS5, RBPMS2, SASS6, FGF13, GEMIN4, TEDC2, AP1AR, CNTN4, UNC13A, NOL9, STEAP3, ATG16L1, KLHL15, CD22, ATP6AP1, ATRX, JUNB, TMEFF1, ABTB1, B3GALT5, TEF, PPM1M, INPP5D, ATF2, ERH, HDAC3, C1orf116, SLC40A1, PRDM4, DISC1, LDLRAP1, CLSTN2, NRL, KIAA1210, OTUD4, MVB12B, SNURF, RBM7, SEMA3D, DPYSL4, IRS1, MRO, IL24, MOB3A, BTN3A3, GLT1D1, RARG, GPC5, RPS6KA4, UTP6, OTOGL, SSPN, PRR16, LRFN1, LMAN2L, HIF1A, SPANXB1, TMEM74B, PCDHB10, NRAS, TMEM123, DCHS2, TSPEAR, PTP4A3, BDNF, SEMA6B, EREG, GPRC5C, PRLR, RIMS3, PLXDC2, ODAPH, REEP6, MN1, FAM20C, TTC13, KCNIP1, TEAD1, TMEM243, ATPAF1, CPEB4, CSPG5, OLR1, MSLN, PAX8, LAMTOR2, PLA2G4A, PLEKHA7, CDH11, CITED2, SEMA3F, FRMD4B, PURG, ZDHHC11B, LAMA5, IFRD2, STING1, ARID5B, SYNE1, RAET1E, TIMM17B, CAPN2, BMF, SUGCT, PNMA2, CAMSAP3, LFNG, TGFBR2, SDCBP, SBSPON, GYG2, PLXNB3, SPAAR, MS4A15, ZNF605, STARD3NL, UBE3C, WASF1, DENND2A, AGO4, GRIP2, PLXNA3, SYTL1, SS18, RUBCNL, SPANXD, VWA5B2, SLC25A6, ASAP2, SAMD14, NEK10, LCP1, CXCL14, SEMA3B, OLFM1, SYNPO2L, CDH8, CDC25A, FBXL16, IDH3A, KAT5, GAL3ST4, MYO15B, KCNN1, BCL11B, UST, RTF1, DDX21, LIMK1, DIRAS1, OLAH, EMP2, KCND3, GAS7, ELAPOR1, NRIP3, ITGB4, CCDC198, GJB3, GUCY1A2, GPD2, PCID2, IQSEC1, UCKL1, CDIN1, ALOXE3, MISP3, ZNF28, TMEM35B, RELB, ZNF738, LIMD2, MRPL50, RAP2B, FAM117A, CLEC19A, LOC114841035, CBX2, C11orf96, SCML2, IGF2BP3, UCP2, DUX4, PITHD1, FABP5, S100A5, RENBP, COL26A1, PTK2, PSMD5, FAM133A, VGF, GPR153, RFC1, RAB40B, DRAXIN, NOTCH3, SHISA2, MXD4, ALG2, CDK14, LPIN1, PTDSS1, PIEZO2, GPHRB, KBTBD8, GAS6, GINM1, RBL1, UBE2J1, FICD, IPMK, MGAT3, AKR1B10, NFYA, MUC1, CNTFR, ENPP2, FN3K, NIPAL1, WDR12, ITPRID1, RGCC, GPAT3, POFUT1, CNTN1, RNF208, PROX1, SOX6, CARMIL2, ALPP, SLC18A2, SBK2, AMMECR1, SELENOP, HOMER1, IL10RB, TRIM54, TMTC4, ARNT2, SHANK1, LAMA4, ABCA13, MCTP2, KCNC3, CDH24, MZT1, PUDP, EMID1, ULBP3, CGAS, PPM1H, YWHAH, TOP1MT, BMAL2, ICOSLG, SFXN5, VAV1, LRRC4B, DGKA, GABRG1, CENPU, FRAS1, PDGFB, PGCKA1, YPEL4, OCLN, LPL, UNG, NRXN3, PEX13, SPHK1, SNN, C3orf52, TSHZ1, ITIH3, CDC42EP3, KATNBL1, DAW1, HIPK3, CES3, ADGRL2, LOC128125822, AFAP1, AJM1, GABRA2, NYNRIN, NEGR1, MARVELD3, PPM1G, SEC63, USP38, PALD1, RRN3, GPR63, ADGRE1, RAD51, BAMBI, TLR6, DHTKD1, AFP, MYC, NIBAN2, INTS5, ADM5, ARL10, SPP1, ANO10, GSG1, MITF, DACT3, PAMR1, DHRS2, SECTM1, TXNDC12, SPRY2, TMEM170B, ELFN2, CDKN3, IGSF10, SLIT3, RNH1, TRIM17
